Source: Rummagene, which extracts columns of genes from supplementary tables. Genes are given as human symbols even where the study used another organism, and not in the table's order.

Genes (18): BCL2, CD14, CD276, CD34, CD4, CD40, CD44, CD68, CD8A, CTLA4, GZMB, HAVCR2, IL7R, NCAM1, PTPRC, S100B, SMN1, STING1
Column: MOL2-16-54-s007.docx-1-Marker
Caption: positive and three negative controls. A complete list of markers is provided in Table **S1**  Table S1. Complete list of protein targets used in the NanoString DSP assay. Nineteen analytes with more than 50% of values having an SNR < 3 in either the tumor or the stromal compartment were deleted from our analysis and marked with an asterisk. Positive control (PC) and negative control (NC) markers are also noted. Table S2. Complete dataset for all participants and markers analyzed in this study. Table S3. Median analyte scores and interquartile range for HER2‐positive vs HER2‐negative cases. HER2 status was determined from the patients' pathology reports. The P‐values from two sample t‐test were corrected for FDR and reported as q‐values using Benjamini‐Hochberg method to account for multiple testing  Click here for additional data file

Paper: PMC8732343
